Paper: PMC12706890
Source: Rummagene, which extracts columns of genes from supplementary tables. Genes are given as human symbols even where the study used another organism, and not in the table's order.

Column: 13071_2025_7126_MOESM1_ESM.xlsx-upregulated_genes-Acronym
Genes (557): EEF1E1, CD14, CFB, MTHFD2, SLCO4A1, SLC13A3, LILRA6, LMNB1, BLVRB, KIF15, ATOX1, EIF4EBP1, CALHM6, ACO2, SKAP2, CLEC6A, KYNU, RASSF4, RMI2, GBP5, LDHA, UBA7, SLAMF8, EMILIN2, RSAD2, HJURP, CA2, BASP1, SYT4, MCM10, SEC11A, EXOSC4, ABCA6, TNFSF13B, RTP4, RHOBTB1, CCDC86, MVP, ECE1, SLC46A2, TIFA, NUF2, IL3RA, NAIP, PSMB8, MYADM, ALAS1, SURF6, H3C11, CD163, F2R, EMG1, PYCR1, MERTK, COX5A, FGR, HP, VDAC1, TALDO1, SLC7A3, FAR2, SESN2, PTPN1, HSPH1, RAB7B, PTGS2, IER5L, PNP, STOM, PSME2, H3C3, IL18RAP, C1RL, CD69, CLEC2B, NCF1, NECTIN2, ITGA9, NMI, H2BC21, SLC39A1, MGST1, HSD3B7, BTG3, DHODH, H1-5, PARP14, TXNDC16, TPI1, PKMYT1, PRODH, SDHD, OCSTAMP, NDUFB3, CTSH, KNTC1, IL17REL, CTSS, CD300LF, ADGRE2, DPP3, STX2, EPHX2, VEGFA, GBP6, HTRA1, PTK2B, FLACC1, STAT1, IL17RC, PLIN2, NFE2, MX2, HLX, PTAFR, S100A8, CCT8, DYNLL1, P2RY13, SBNO2, OAS1, CIAO2B, IL10, GPR31, RAB20, TSFM, MMP14, TIMP2, PNKD, MPP1, FOLH1, SAMD4A, NDUFB1, CSTB, PARP9, HSPB1, CRYBG3, LST1, ATP1A1, STK3, CDH10, STAT3, TOMM40, SPTLC2, TMEM51, ARHGAP11A, KIF20A, DYSF, CDC20, ACOD1, SASH1, CAPNS2, FKBP4, GBP1, CPOX, PREB, CDC25A, AURKA, BCL3, MITD1, BCL2L15, KPNA2, EID2, LAMA5, SRL, SLC2A6, ASAH1, TLR8, CENPF, P2RX7, TM4SF19, KLHL8, CCL3, CLUH, GCH1, SLC2A9, RYR1, CKB, GJB2, CTTNBP2NL, PSME1, ENPP5, RRAS, ATP5MC1, CXCL10, FOXS1, IL21R, STARD8, TRAFD1, OPTN, POR, STX11, CRELD2, DGAT2, ETV5, CEBPB, PROKR1, SOCS3, F2RL2, ID1, STIP1, PSTPIP2, GBP2, APRT, SLC1A5, LDLRAD3, TNF, IFIT2, TNFSF9, SPTSSA, ACVR1B, STEAP3, EXO1, OSBPL8, ATP6V1B2, STRADB, NRG1, SCARB1, AK2, TEFM, CHI3L1, OAT, CMBL, YARS1, MAPKAPK3, HPRT1, PDIA3, RRM2, ATP5F1C, CMKLR1, TBXAS1, SLC39A8, MMP25, FAM111B, SDC4, DUSP16, PSMA5, MT2A, CNDP2, ACSL4, IDH1, OTUB2, COA7, LILRA5, ROR2, ANKRD22, CCRL2, IDO1, PCLAF, CALR, P2RY2, BCL6, P2RY1, PDXK, CISH, SPAG1, CYP51A1, PSMG2, CYRIB, IL27, EREG, ABCA3, GBP7, ZBP1, GLP1R, TOP2A, RBM47, CSF1, MITF, UQCR11, CDH20, HS6ST1, COL5A3, KIF4A, CSF2RB, AGMAT, IGSF6, FLOT2, STXBP1, COL26A1, ADGRE1, ABO, SLC25A19, EIF4E, PDCD1, ETS2, DPAGT1, NEUROD4, AOAH, MRC1, GPC1, TRIM47, STEAP4, SOD2, FUNDC1, MAP3K20, LGALS9, CD72, IL15RA, LDLR, GPBAR1, PGK1, SIRPA, UPP1, NCAPG, LPCAT2, TMEM184B, DEPDC1, RPS4Y1, DMBT1, C2, SLC6A9, PSMA2, CD300LB, THEMIS2, DOCK4, CFP, DNAJB9, ARG2, MPEG1, CENPE, DTX3L, PKM, BAG3, PKLR, TCF7L2, IFITM3, FOXM1, CDA, PHB1, RAB5IF, DDIT4, BAK1, PPA1, FOXQ1, CD274, SPART, ATP13A3, CFAP69, SDF2L1, VCAM1, BPNT1, S100A9, SLC13A5, LYSMD1, NDUFAB1, SECTM1, SNRPG, ENO1, CERS6, TIPE3, PRDM1, ADM5, BYSL, GOLGA6L22, MSMO1, ISG20, SCD, FCGR3A, PAM, AKR7L, LRFN1, UGCG, STEAP1, NLRC4, PSMB9, RAB3IP, DLGAP5, IDH3A, CCT5, ENO3, ATP6V1A, BCL2A1, MRPS12, CASP7, FFAR2, TARS1, CD300E, CCR1, DENND11, TRH, MIS12, BIRC5, SPRED1, PDE8A, SLC16A7, CFI, CD180, SNX10, IFIT5, FCGR1A, GPR84, ANG, AHCY, DENND2A, IFIT3, KIF2C, RET, MAD2L2, CD38, SDS, SDC3, TCF19, MOCOS, CCNE2, ATP1B3, LTBR, BATF2, KIF18B, PIM1, TICAM2, ACVRL1, P2RY6, YWHAG, TNIP3, RNF19B, MYOF, CALU, RNF144B, PLEK, NAP1L5, PTPRO, CTLA4, TNFSF10, ANXA3, TFEC, SLC6A4, CHP1, SOCS6, S100A12, RHNO1, SOCS1, SIGLEC5, PYCARD, C1R, CCNA2, MGST3, SEMA4D, IL18, HCK, PBK, COX7A2, NOD1, ADA, LAMTOR2, ACE, SAMD9, STXBP6, MAFB, SLC28A3, ICAM1, GBP4, OAF, GZMA, HSPA6, ERO1A, SH2D1B, MRPL34, PDP2, NR1H3, SLC46A1, NABP1, TMEM150B, NOD2, RGS2, UNC13B, METTL1, CADPS2, WLS, CDKN1A, FAM20A, ELN, CTSC, PLAC8, PSMB5, GINS2, DCSTAMP, RIDA, AIF1, PARP3, IFNAR2, AQP9, MDH2, HYOU1, ISG15, ADAM17, SDHAF2, HERC6, CDC42BPB, PDCD1LG2, PPARGC1B, DSE, EEF1AKMT3, PGAM1, LAP3, SCN9A, GK, AIF1L, HSP90AB1, TMC1, BST2, C3AR1, ZCCHC14, EIF2AK2, CHCHD10, UHRF1, CYRIA, LAMP1, DNAJB11, SLC29A1, ATP5MF, STEAP2, IL2RB, UGDH, MAPK6, METRNL, HMOX1, SQLE, PPP1R14B, PPM1E, OSGIN1, APOL3, LGALS3BP, TFPT, SCIN, AMPD3, TBC1D9, IL7, NUPR1, HMGCS1, ACSL5, GPX4, MRPS17, TASL, IFIT1, RAB19, H2AC14, E2F7, FRMD4A, DRAM1, IL1B, MUC19, HSPD1, BCS1L, SELL, WARS1, HIGD1A, ESPL1, NDUFA5, CXCL16, CTSZ, NDUFAF4, PSMB10, AHSA1, MASTL, CREG1, MS4A7

Column: 13071_2025_7126_MOESM1_ESM.xlsx-downregulated_genes-Acronym
Genes (346): JUN, SRRM5, PAQR6, CLCF1, ABCA13, NCMAP, VNN1, COL1A2, SFXN3, SAP25, GNAI1, CXCL1, WNT5A, RPGR, RFTN2, TAC3, SYNGR3, NFKBID, DNAH11, CFAP119, ADAMTS7, AKR1C4, MEST, DDR2, FBN1, LONRF2, FGD1, EPHX1, PTPRH, SYT7, PELI2, CTTNBP2, S100A7, LGALS12, RGS9, FAT4, COL18A1, DNAH9, AGAP1, PDGFB, TSPAN4, MSR1, RGS12, PHYKPL, CXCL2, VOPP1, SLIT3, TNNT3, PTH1R, ADORA3, PYGM, ZNF462, TPPP3, PKIB, AIFM3, SBK1, RNF224, ABCC4, ARPP21, GPR52, FLT3, DCLK1, STAB1, SH3D19, PMAIP1, RBM44, MATN1, OPRL1, KCNMB4, DENND2C, AMHR2, PAQR7, CA5B, KLRC1, LOXL3, CNTN2, SLC34A3, PLXNB2, CUBN, TBC1D16, LGR6, AIFM2, KLRB1, ARHGEF9, STON2, INPP5E, EDN1, MYBPC2, EGR1, QTGAL, STAC3, MDK, DENND2B, MRC2, TUB, TLL2, KCNIP2, KANK2, PLD4, SVOPL, TGFBR3L, KREMEN1, MVB12B, SPATA7, IL23R, APOB, CRACR2B, MXRA5, COL11A2, FAH, DAGLA, KLRG1, WWOX, SEMA3B, LBP, MROH5, CHST1, ZNF438, TEX22, TRPC1, MICAL2, TARP, ZSCAN2, STAG3, DUSP22, GLB1L2, LINGO2, ANGPT4, CCR8, FGD5, LAMA4, BTG2, TRPM6, SGSM1, PLEKHH1, DAPK2, TRMT9B, NPR2, PRAM1, IL1R2, CDC42BPG, SLC2A4RG, TRIM66, PDE7B, NECAB2, DLGAP2, NDST3, KIT, BAZ2B, MISP, CEP112, CSRNP1, DGKG, CPNE7, SAXO1, CRTC1, TTC28, MUC5B, ADRB2, PDE2A, CTSW, PLXNB1, NLRP13, GAS1, PRICKLE2, LRRC32, ZAN, FOS, DUSP8, SPATA32, ELAPOR2, NPHP4, ADGRB3, NRARP, AUTS2, PROM1, LAIR1, KIF7, ANK1, NAALADL1, SIGLEC11, STX1A, ANKH, SPDEF, CRIP3, ENPP1, IL17RD, BDH2, CFAP46, ANKRD26, NOXA1, OBSL1, TET1, RND2, NPL, PHACTR1, HTR1B, ADGRB2, KIF12, DMD, ASIC1, ANKRD63, NCEH1, BBC3, SCN11A, CACNA1D, ATF3, ABCC8, AFF2, HCST, GJC2, IL9R, PRICKLE1, SLC4A3, PRR19, PLK3, CDH3, KCNT1, LRRC71, FXYD6, CELA1, KIRREL3, VWCE, FOSB, YPEL1, VNN2, DUSP1, DACH1, ARHGAP18, ZNF311, ADAMDEC1, ABCG2, SH3RF3, SIGLEC8, ACAN, RASGEF1A, GABBR1, RBMS2, ARHGAP33, CNTN3, WFIKKN1, CACNA1E, NINL, TP53INP2, CDH24, FAM53A, DUSP2, FLYWCH1, BEND7, GRHL1, EMB, PRDM16, CCIN, CYP2J2, MSANTD1, ADGB, TSPAN11, SSBP2, GPR34, BRSK2, IQANK1, CLEC4E, MRAS, SRSF5, EPB41L1, C1QA, NID2, GCKR, PPFIBP2, KLF8, ABCC5, ARL5C, ATP1B1, PRR7, CLNK, ALAS2, CD300E, KATNAL1, CNOT12, CLEC5A, BAIAP2, ADGRL1, MTSS2, BTBD19, EXD3, GSTT1, PLD3, SMARCD3, ADCY4, CIRBP, TMEM132A, FN1, ZBTB47, NTNG2, PPFIA4, PER1, IRS1, NYNRIN, SPINT2, CYSLTR1, HR, GLB1L3, P2RX1, GM2A, NR4A2, GGT1, CD1A, TMEM121B, ECHDC3, EMID1, OGN, SUGCT, COL5A1, REM2, ZBTB16, RASAL1, IFT27, SRGAP3, ZNF485, FRZB, MROH6, CABYR, ABCC3, FANCA, NOX1, RFX2, HSD17B3, SPEG, HOMER3, STX3, CALCRL, BAHCC1, COL3A1, CD59, TH, PI16, PRRT3, FCER2, PRKN, ADCY10, OTUD1, OR2H1, GCSAM, DAB2, PLEKHA6, ARHGEF19

Column: 13071_2025_7126_MOESM2_ESM.pdf-0-Gene
Genes (5): GAPDH, ADGRE2, TNIP3, ABCC8, DAB2
